Paper: PMC6926344
Gene lists read by software from the paper's tables and supplementary files (Rummagene). Names were converted to human gene symbols, whatever the organism studied; row order is not kept.

Column: main.nxml--Gene
Caption: We identified 50 genes with both false discovery rate and P value < .05 (**Table 2**)  Genes with excess deleterious singletons in female cases or female controlsSORL1DNAH2METTL13INTS7KDM5ASMG7OBSCNADSSL1MCM8LCTLWDFY4KIF20BNLRC5MUC2ZNF780BPTPN13MCATRPP40ABCA7CALCRCNGA4INTUBTRCPLEKHH3ELMSAN1ASPMTANC2PTPRCCTHSPHK1AASDHSLC39A4NFRKBCCT7PGBD4FGAKLHL17SCN3ARP1L1KDM5BKCTD19KIAA1211C7orf57FAT4IQGAP1TTC28FBN2GOLGB1KMT2ESIGLEC1
Genes (50): INTS7, KMT2E, SLC39A4, TTC28, PLEKHH3, TANC2, MCAT, WDFY4, MCM8, AASDH, FBN2, OBSCN, DNAH2, ZNF780B, ADSS1, PGBD4, LCTL, BTRC, SPHK1, PTPN13, KDM5B, RP1L1, CRACD, CNGA4, SMG7, ABCA7, RPP40, NFRKB, KCTD19, NLRC5, PTPRC, CALCR, ASPM, SORL1, SIGLEC1, CCT7, FGA, INTU, MIDEAS, SCN3A, KDM5A, IQGAP1, MUC2, GOLGB1, KLHL17, FAT4, METTL13, C7orf57, CTH, KIF20B

Column: mmc2.xlsx-Supplementary_Table_4-Genes_at_the_intersection_of_Estrogen_up-regulated_FC_2_and_Alzheimer_down-regulated
Caption: Supplementary Tables
Genes (84): PRDX3, DYNLRB1, MACROH2A1, ACYP2, SCN2A, ATP5PO, COX4I1, NDUFA2, MGST3, PTPRN2, MTMR9, CRMP1, LRPPRC, GPI, AP2M1, ATP5PF, TMEM147, APP, ALDOC, HINT1, THYN1, SV2B, GPM6A, SON, ITPR1, SLC25A3, EIF1B, GSTM3, PPA1, GRIA1, SERINC3, EEF1E1, CAP1, WFDC1, ARF3, VSNL1, PSMC6, TAGLN3, RPL15, DIRAS2, MRPL16, PRKAR1B, FIBP, SDHD, ZFR, STMN2, ACO2, FABP7, GADD45GIP1, TMSB10, PSD3, RNF6, UBC, PAFAH1B1, HSP90AB1, SYT1, CD200, NRN1, NDFIP1, SCP2, PSMB4, SRP54, ATP5F1A, TACC2, CLIP3, PRDX2, CLTC, GOT1, COPS5, CDH18, UBE2D3, ABAT, SLC6A1, SRSF2, RGS20, STXBP1, GSPT2, MDH1, ARF5, HOPX, OLFM1, CHN1, NDUFS3, ITM2B

Column: mmc2.xlsx-Supplementary_Table_4-Genes_at_the_intersection_of_Estrogen_up-regulated_FC_1_5_and_Alzheimer_down-regulated
Caption: Supplementary Tables
Genes (225): OXR1, PEG3, COPS4, GNB1, IARS1, PAFAH1B1, ATP5PF, EXOC1, ASAH1, NRN1, OLFM1, FIBP, GSTM3, TMEM147, SDHB, RAB7A, RB1CC1, LAMTOR3, ALDOC, B2M, COPS8, PDE4B, DGKB, FHL1, HEY1, SPG21, GSPT2, PMPCB, CEP15, COX11, MRPL22, ACOT13, NDRG4, ATP5PB, CAPNS1, CYC1, RCAN2, LRPPRC, PPT1, GABBR2, EIF5, HINT1, BET1, NPEPPS, ALDH2, TPI1, PPA1, ARPC3, MRPL16, HLTF, CCDC92, SON, WFDC1, THYN1, CHMP2A, IPO7, MGLL, H2AZ2, SLC25A3, SYNJ1, ITM2B, SV2B, SRP54, C11orf58, ATP5F1C, CNTNAP2, NDUFA2, NDFIP1, DYNLRB1, SV2A, ATP5IF1, MNDA, GUK1, PRDX2, RNF6, PRDX3, DNAJC8, CALM1, CDH11, PLCL2, YME1L1, DIRAS2, P4HA1, DDOST, PRKAR1B, COX4I1, MDH1, RHEB, ERGIC2, EPHA4, MAP2K1, MTMR9, GRIA1, DCTN6, WASF1, POLR2K, DMXL2, PSMC6, HNRNPK, SDHD, FERMT2, ATP5PO, TOMM20, SNRK, NDUFS3, PSMB4, MEF2A, SRSF2, HOPX, GOT1, ZNF706, SYT1, MAPK1, RIMS2, ACO2, DARS1, UQCRC1, MACROH2A1, CD59, PIK3R4, SCN2A, FABP7, HSP90AB1, ECH1, KCNK1, MTX2, CLIP3, TTC3, ACTR10, PCNA, TSPAN7, TAGLN3, GSTA4, CALR, HIGD1A, SPCS1, GADD45GIP1, STMN2, RAB6A, CRMP1, ABAT, SLC6A1, PRKCB, GPM6A, RGS20, CD200, NDUFB8, SCP2, ITPR1, ASTN1, SNX10, RAP1GDS1, CLTC, DDX47, ATXN10, EIF2B1, UBE2D3, SLC12A5, COPS5, UBA3, GPI, VDAC3, CCDC6, ARF5, CCT2, ZFR, TMSB10, SERINC3, CCT5, DLG2, MGST3, GRPEL1, RPL15, PRKAR2B, SLC25A14, CA11, APP, EIF1B, AP2M1, NIPSNAP2, SNX3, GNAO1, CDH18, TMEM14A, VAMP7, CAP1, STXBP1, GABBR1, PAPSS1, TACC2, CACYBP, MAP4K3, YWHAB, KIF1B, COX5A, FH, TMEM126B, SNCA, PON2, CHN1, KPNB1, PITPNB, EEF1E1, PSMD11, UGP2, NDUFA7, ATP5MC3, ATP5F1A, HSPD1, BAG6, ARPC1A, PTPRN2, SLC25A5, CYCS, KHDRBS1, CCT4, ACYP2, UBC, PSD3, KLC1, VSNL1, YWHAH, SAT1, SSB, ARF3

Column: mmc2.xlsx-Supplementary_Table_13-Gene
Caption: Supplementary Tables
Genes (1579): CNTN4, ABCA9, CCHCR1, SYMPK, BMP1, CSMD2, MAD1L1, CAPN1, ZFYVE16, LRRD1, SIGLEC1, DPP7, ACAT1, FAT2, PCDHGB1, TTYH3, LSS, TAX1BP1, NPR3, TDRD9, REDIC1, FILIP1L, VWA5A, SALL4, TRMT1, BRCA1, NFATC1, PDE4B, PPIP5K2, EDRF1, ARID4A, KLHL29, GOLGB1, PIK3R2, SLCO2B1, FBN2, EGF, DIP2B, CDH23, ABL2, TUSC3, IMMP2L, VARS1, ZFYVE26, CPAMD8, TTC21A, HECW2, DDHD1, DNAH9, BCLAF1, PTPRF, FAP, RIPK1, CHTF18, MYO16, DHX57, CACNA1D, ZNF106, DHX38, VILL, TFRC, GAPDH, GSN, ZNF407, MADD, CIC, MYOM2, DNAH1, F5, UGT1A6, DDX10, TMPRSS11F, COL11A2, BTBD8, CTTNBP2NL, ABCC5, ADAMTS12, TANGO6, HK1, TRPM1, TTF2, ERI3, MED13, SLC3A2, TRPM6, CUBN, ITGA6, COL3A1, GALC, RASSF4, ITGA2B, DOCK1, CEP350, TDP1, PROB1, ATG2A, CDH5, NTRK1, DHX33, HSPG2, NCOR2, SCIN, VARS2, ZNF142, CACTIN, VWA8, MYH3, NMT2, MX1, HELZ2, MTR, CACNA1S, ERCC6, NUP214, PREX2, KIF15, ZBED5, CRYZ, HSD17B4, ZSWIM4, NIBAN1, UBN1, MSH2, SFTPD, FHOD1, VNN1, OR14J1, CABIN1, COL24A1, HECTD4, ADAM30, HSPA1L, LRP1B, OR2Z1, AHNAK, SEMA4D, TEX15, COL4A1, SPHKAP, CPA3, TECR, KDM4C, CLTCL1, CPLANE1, SACS, SREBF2, LIFR, OR51L1, ABCA2, AGRN, SMG6, GRM2, VWCE, AGO2, MRI1, HSDL2, ZFP69, CCDC30, TG, SMTN, PLEKHG2, PLCB2, CYP2E1, TMEM132C, CSMD1, MYO3A, DNAH12, BDP1, PGM1, CAND2, GARNL3, C16orf96, MYZAP, CACHD1, NEDD4, GNAS, CIZ1, DENND4A, VPS13D, ALPK3, AARS1, BLM, AHNAK2, FOXK1, SNX19, TECRL, KCTD21, KDM5B, PLCH1, TSC1, VPS18, AXL, FLNC, KCNAB1, ZNF469, GREB1L, ATP2A3, MTO1, TNKS, EXPH5, LPIN1, KRT9, ZNF638, TGM1, INPP4B, ZNF578, SBF1, MEFV, PLCB3, TRANK1, CILP2, PCDHGC3, ZCCHC8, SEC16A, SPIDR, SCN4A, NCOA5, AOC1, UBR4, SDR39U1, BIVM-ERCC5, DSCAML1, MPDZ, MYH7, TTN, PRTG, ST8SIA5, RNASEL, RNF111, INVS, SMOX, KDM4A, NPHS1, PCDHA5, CTTNBP2, PRR14L, HPS3, ITIH2, CILP, TP73, HMCN1, MED16, KRT75, HYDIN, GMPS, TONSL, UNC13B, DCHS1, DPP4, TENM4, NINL, DDX60L, NBEAL1, ZNF221, NBAS, DCHS2, ANKDD1A, PSME4, SETD1A, ZNF599, DIS3L, WDFY4, PUS10, CNTRL, SPTBN2, URB1, B3GAT2, IGHMBP2, HEATR5B, DST, FGA, CCDC18, PLEKHB2, TTC3, ASH1L, LAMA2, RIMS2, FHAD1, ARFGAP1, DNAH3, MYO6, ABCA5, KEL, LAMA1, ECPAS, PRSS12, LAMA3, TUB, EEA1, IQGAP3, ZNF335, CUTC, USP15, TYK2, ST14, ABCF3, HSP90AB1, FAT3, TRIOBP, ZNF431, ZNF804A, FRMD4A, SFMBT2, PLXND1, COL6A5, NEK4, DENND2A, CROCC, ANK3, GRK4, ABCA10, SLC12A4, ADAMTSL3, ZNF646, PLXNA4, KIF1B, DNMT3B, ENPP3, SLC12A1, L1TD1, OGDHL, WWC2, POLR3A, COL11A1, NUP153, MYH4, RRP12, PPARA, SNAPC4, ZNF681, SH2D3A, TNC, ANKRD24, TLR3, ELP5, ASIC2, LMTK1, B3GNT4, RYR2, PTPRZ1, DMXL2, PEX1, MROH1, HDC, SLIT1, ACACB, CD36, SLC24A3, ATP13A5, COQ3, GOLGA4, EVPL, TLN1, TENM3, ZNF665, KLHDC1, ZBTB48, ABCA4, LTK, RXFP3, IRAG1, SERPINB2, CCDC88A, TRIP11, CTDP1, HSF1, TFIP11, TANC2, ELMO3, CEP290, KIAA1958, TRPM5, PIK3C2G, MUC5B, PMM2, WDR62, MMEL1, ZNF99, RAB3GAP2, TRMT9B, ARG1, HOXC9, KTN1, SNRNP200, NDUFV1, PI4KA, NT5E, DTNA, SORBS2, NUP155, GRM6, RBM23, FAM171A1, RTTN, NOTCH2, KRIT1, SH3BP4, PLCE1, FGD6, IGFALS, ETFA, NCOA2, PDE6C, CEP250, APC, DPY19L4, NUP188, TKT, LAMA4, NELFA, PTPRQ, TOM1L2, KCNH6, COL12A1, WFS1, STAB1, MED12L, BTNL9, SPEN, UBE4B, CDH13, APOB, MYOM1, DALRD3, USP36, SI, ATP2C2, YLPM1, TRIP12, MAP3K9, HEPHL1, SON, CASKIN2, MAST2, ABCA3, ATP7B, PCARE, PTPN18, LIPE, SEC31A, FLG, HJV, EVC2, RBM20, OS9, RUSC2, XDH, LRP2, FRAS1, LRP6, FANCA, DISP1, PIK3C2B, ATP6V1A, OR1I1, EML5, PADI1, DACT2, DEPDC5, TECTA, CPEB2, ARMC2, SCN9A, MYH14, MIEF1, INTU, ABCC4, ANGPTL7, FERMT1, ECHS1, GIGYF1, LHCGR, SPMIP7, RNF17, TBC1D14, MIA3, EML1, KMT2E, BLTP2, CCAR1, ULK2, XRCC4, IFNAR2, CUL7, PAMR1, PLEKHG1, SYK, PLXNA1, TPCN1, AKNA, ALDOC, PRR12, VPS13B, MTHFD1L, INTS5, GANC, HHIPL2, ACO1, RPTOR, SLC6A9, CCDC40, THRAP3, BMPER, ANKRD13D, TNS1, TMEM232, TMPRSS9, ZNF541, HGFAC, HBS1L, HROB, DYSF, DNMBP, BOD1L1, MEAK7, ERI2, DDX60, RABEP2, GTF2IRD1, USP43, KLHL18, NUP98, STK31, ABCA7, THNSL1, ARSA, ZCCHC2, UBAP2L, UMPS, FSIP1, LYST, TMEM181, VWF, FAM135B, RAB3GAP1, FAM184B, DOCK10, HRNR, SPG11, SHPK, FSTL4, SPTB, ARHGEF26, UTP20, PTPN13, LAMA5, ZNF521, KLKB1, CELSR1, DSP, HECTD1, WFIKKN1, DPYSL2, ITPR3, NUMA1, NBEAL2, TANC1, GDF3, PHF2, FYB2, ASXL1, HK2, CGN, SIDT1, BTRC, KCNS3, SLC34A2, EPHB4, ZNF318, RTKN, COL7A1, ITPRID2, DNHD1, LACTB, BRDT, RTN4, SCN7A, HSPA4L, SEMA4G, ZNF484, HYCC2, PLEKHM2, MAML1, BBOX1, CAPN7, NOX3, SLC3A1, LARS2, LGR5, CENPF, NACAD, RALGDS, VWA5B2, MAP1B, MCC, TUT4, IGDCC3, LY75, DHCR7, DISP2, TOP1MT, FOCAD, UTRN, RADIL, GRM1, ZNF276, RASSF2, MFRP, CDHR2, KIF21A, SCN3A, ATP8B3, DNAH14, FKBP4, ZFP2, SBNO2, KDM6B, VWDE, LENG8, HEATR6, INPP5F, ALOXE3, KIF20B, TBXAS1, TGM6, CRB2, CATSPERG, SLIT2, FRYL, COL4A2, NCAPD3, ITPR1, CASKIN1, DHX16, DPYSL3, CEP152, ENDOD1, LSMEM2, NRP1, MYH7B, HERC6, MAP3K6, NOC2L, PPAN, NLRP1, PAH, PC, ANKRD44, ANKRD35, MAPK7, ZFAT, ULK4, DNAH8, NCKAP5, ECE2, COL9A2, TET1, ERBB4, ALOX12B, C14orf39, NDST1, WDR11, MERTK, DNM1L, SLC39A12, CEP112, PREPL, PTGR3, KLHL17, ZBED11, ATR, EFCAB6, EMC1, KCNMA1, SV2C, DENND4C, TSC2, TJP1, TRDN, MKI67, WDR87, EHMT2, DNAAF1, LRP1, DDR1, ITGAE, CDH24, DENND2B, EP400, GLB1L3, MUC2, FLII, ZC3H6, CTNND1, ZNF516, TASOR, MROH6, RYR3, PARK7, FAT4, ASXL3, PSAT1, PKD2L1, FAM186A, RAB11FIP1, VPS41, MAN2C1, PLEC, CHRNA4, PCDH12, ZNF596, PCDHGB4, ZNF543, MYO18B, ITGB4, ZNF451, BAZ2A, VPS13C, ATP6V0A4, ZNF493, IGF2R, SLFN14, IFIH1, THSD7B, TNRC18, PLEKHG5, VAV1, ARHGAP26, LDHD, PCLO, AACS, PKP3, DGKZ, PKHD1, WDR90, PRUNE2, POLE, HEATR5A, ZNF571, KIAA0825, NIPAL3, SOS1, MYT1, PCK1, GON4L, NSUN2, VPS13A, MTRR, CD163, MPHOSPH8, ADAMTS2, MNMIP1, XPC, VPS8, IGSF22, GTF3C1, PLEKHH3, SASH1, PHF14, KAT6A, TET2, RIF1, TAS1R3, TDRD3, SLC22A16, BIRC6, DOCK9, ITGA7, XIRP1, ZEB1, FAM227A, SLC2A10, HIVEP3, NWD1, THBS2, TEP1, CMYA5, ADAMTSL1, R3HDM1, NUP160, PRIM1, SYNE1, TPR, MMRN2, COL4A3, BAZ1A, SHROOM3, NLRC5, EP300, TGM5, SH3PXD2B, BICC1, NAT10, SLC4A11, RIPK4, MUC16, COL16A1, DLG5, DOCK5, RNF213, TRRAP, GALNT9, MYO9A, GPR162, SLC47A2, NKTR, SPTBN4, LARP6, GDPD5, PCDH10, ATP10D, HAUS5, FARSA, CATSPER4, LRTM3, ACTN1, RELN, PTPRK, SMYD2, ZNF48, SORL1, PKHD1L1, CCDC141, KIF26B, MCM7, CSMD3, NEB, BTN2A1, LAMB4, PEAK1, FCHO1, PLA2G6, FBXW5, TSLIG3A, E4F1, TICRR, NPC1L1, CDC42BPG, COL6A6, KDM3A, LONP1, ALDH3A1, PUM2, THADA, ALG6, TMEM132A, DOP1A, PHTF1, GDA, MDN1, ANO1, HSP90B1, A2ML1, SETD2, DNAJC13, ZFHX4, ERAP2, MYLK, ZFP62, MYO15A, APAF1, CACNA1B, PCDHGC4, DDX54, CEP192, EYS, PCDHB2, PCDH15, ATF6B, USP38, VRK2, MAP1A, ZC3H13, ADAMTS3, GAK, PAPPA, BLTP3A, GPSM1, DIPK1B, AHI1, SH3D19, BCL9, CWC22, PRX, QRICH2, ARRDC1, SMYD4, KIF13B, RXRA, PDE10A, L3MBTL1, ADCY10, FLG2, NSUN4, ZNF569, RECK, MYH10, LOXHD1, XYLT1, ADNP2, SMAD9, ATP9B, HERC2, FLNB, DMBT1, SPTA1, EXTL3, PPRC1, PLK4, LTBP2, ZNF76, ACOXL, PTPN5, KAT2A, XPNPEP3, KANK1, KATNIP, IMPDH1, FAM13B, AGBL2, AFAP1, ZNF710, SMAP1, PDCD11, HERC5, RMI1, CADPS, NRAP, UBR3, AOC3, USP34, GSE1, EPHA2, CACNA2D2, CCDC149, THBS3, H6PD, FIP1L1, ACSS2, CCDC180, CCDC57, MEI1, DNAH7, LTN1, DDX50, ATP8A2, AKAP12, CORIN, AMT, SYNE2, PNPLA7, PITRM1, UCKL1, SKI, TEX14, KIF13A, ADK, LAMB1, CRACD, MCM6, FGFR3, MYLK3, ACAN, FREM2, WSCD2, LRRC45, GOLGA1, IFT122, PTCHD4, CHST12, TMPRSS6, ANK2, MALT1, GGT7, SLC12A3, GAP43, ATG2B, IPO9, MGAM, KLHL6, MMP20, BICRAL, SDK1, SUN2, ZNF611, ADCY6, MMP9, ALMS1, FAT1, SRRM2, FNDC1, EPPK1, TRIM66, NOS1, PRG4, LIMCH1, DAB2IP, OBSL1, COL5A2, COL27A1, UNC5A, MYCBP2, ITGAD, TOPAZ1, SORBS1, PLEKHG3, MEGF8, COL17A1, DAAM1, TRERF1, ZFHX3, POPDC1, SDAD1, DPP3, LEO1, PDZD2, RIGI, SPEF2, DOCK6, RGS22, SREBF1, BCAS3, ZNF549, MYOM3, ABCC10, CCP110, CREBBP, MYH15, NF1, MFSD6, SPTBN5, OTOG, UGP2, PCDH1, ERCC6L2, TRAP1, PLCB4, PRKAG3, KSR2, TIE1, EFR3B, NAALAD2, ADCY9, MSH6, TMPRSS3, SIRT3, ATM, IRS2, SLC5A9, ZNF592, OR5AC2, DYNC2H1, MOV10L1, ANKRD28, C2CD3, PCDHA12, TARS2, IVNS1ABP, ASS1, CNTN6, PCNT, PRRC2A, NOTCH3, BAG6, DGLUCY, LLGL2, NPHP4, SLC26A8, SKIC3, PDE3B, GPR6, OSBPL9, GALK2, MLLT10, MYRIP, ZNF277, PDE1C, NCOR1, NHSL1, MYO10, PLXNA2, SCN1A, LPO, MMP25, ADAM12, PROM1, TECPR2, SHKBP1, TJP2, ABCA1, SLC35F3, IPO13, ACY1, NEBL, MBOAT4, DUOX1, FBN3, NLN, SPDL1, VSIG10L, STXBP2, NFKBIE, MDC1, KIF27, ZNF616, ARHGAP44, TCF12, CCSER2, RBP3, CNTLN, CHRNG, GNL2, CYB5D2, BRAT1, DTX4, CDK12, NUP210L, CCDC136, AKAP10, GRHPR, FBLN2, PCM1, PAK4, WNK1, ALAD, ZNF512B, CACNA1A, EPHA8, COL5A3, ZZEF1, INPPL1, ZNF609, SRCAP, MLYCD, ANKRD11, SULF1, RECQL5, ADAM8, PLXNB1, MPP4, HSPA6, PROSER1, PTPRS, ZSWIM3, LTBP1, CDK9, ZFP64, MRPS35, MYO5B, MYH6, ITGA2, SLX4, CNPY3, IQUB, PIAS3, ZFYVE9, PHYHD1, PHLDB3, COL20A1, GLG1, RFTN2, KIAA1549L, RALGAPB, NAGLU, VWA5B1, ESS2, KATNAL2, CCSER1, GLI3, GRIN3B, BAZ2B, RPRD2, FN1, AP2A2, ALPK2, TRAPPC10, FLYWCH1, MAN2B2, SZT2, ERI1, CA13, TRIO, KMT2B, RYR1, ZNF462, NSD1, COL6A1, TMEM67, SRGAP3, LRRIQ1, TNRC6B, JMJD8, CAD, ABCA8, STRN3, MGA, PRRC2C, SETBP1, OTOP3, LRPPRC, AKAP13, TGM2, MVP, CHEK1, LETM1, NOTCH1, MAGI3, GAPDHS, MPST, DMXL1, TTC28, SFI1, TTLL4, L3MBTL3, MUC6, PNPT1, ANKRD12, DROSHA, MACROH2A2, PADI4, CAPN3, COL21A1, PTPN3, IL2RB, C1S, PITPNM2, ACVR2B, GRID2IP, TASOR2, ZNF248, XIRP2, DNASE1, C2CD2, IGFN1, DNAH11, ARHGEF40, SLC27A4, COL18A1, SLC27A6, CAMTA1, SVEP1, COL9A3, BMS1, NOS3, SMPDL3B, HIVEP1, PKD1, ASTN1, TLN2, CC2D2A, KHDRBS2, DNAH5, DNAH2, GOLGA2, DNM3, AGL, PACS1, F11, BRWD1, MSH5, CES5A, VAV2, LPP, LZTR1, LPCAT2, MACF1, ERMARD, TNPO1, DDB1, ERCC4, ELFN2, OXER1, EGFR, POLR1A, DNAH10, PGAM2, CCDC17, CCDC171, TJAP1, CDAN1, AK9, PRDM2, DIP2A, MYBPC3, NPY2R, SIRT5, WDR35, TIAM1, XYLB, RERG, BLTP1, ATOSA, PTPRM, DDX31, PPP1R21, COL22A1, NCAM1, EPHA5, RELCH, MMP2, DNAH17, TESPA1, CHEK2, FLRT2, PLK1, KIF26A, KMT2A, JAK3, MYRF, ITGA11, ITSN1, CDC14A, STK11IP, KBTBD7, OBSCN, DSCAM, ROS1, AIRE, NCOA6, POGZ, LRRC8E, CPT1B, PDE4A, FBRSL1, BTAF1, ABCC1, MCM5, NID1, ASPM, CFH, HTT, TSEN2, EML6, ALS2, ASCC3, PTK2B, NEK10, PADI2, TM2D3, CHRD, NUP210, TENM2, IGSF10, SLC26A2, SUCO, PPL, DOP1B, PFKP, PNKP, MAP4, ADGB, AP5Z1, ENPEP, SLC5A2, LTBP4, KDM5A, SCAP, FASTK, RBL1, PKD1L1, SLC5A1, TUBGCP6, MME, SCN10A, DCTN1, TEK, RAD54L, CELSR3, TPP2, TNFAIP6, FREM1, HCN1, PEX6, COL6A3, ABCA12, RAB11FIP3, ANAPC2, MON1B, UGT1A10, PTPRC, CACNA1H, LAMC1, ATP13A4, CAT, C10orf53, TIAM2, PAPPA2, OPLAH, ARHGEF17, ADAMTS14, UNK, EFCAB5, TIMD4, MEGF6, CASZ1, ITSN2, MFHAS1, ALDH1L1, TARS1, MCM8, SEMA3C, PARP1, AHCY, HERC1, CRB1, ATAD5, KIF24, PLA2G4B, C8orf34, MYO7B, INCENP, SARDH, KIF21B, NPHP3, PKN1, TRAF2, PABPC1L, MYO1C, ZNF766, AKAP9, MYO7A, DMRTA1, KMT2D, NUP205, ARHGEF11, TMF1, ASAP2, ACSS1, HPS1, CLSTN1, CBL, SGSM1, CBLC, B4GALNT3, KLHDC2, DNAH6, SGSM2, AXDND1, ULK1, SH3TC1, POLQ, RGS9, RSAD2, UNC45B, TNXB, GALK1, GLI2, COG4, SULT2A1, MAN2A1, CD44, EIF4G3, ATP13A2, PTH2R, PELI2, MICAL2, SEMA6B, LIMK2, LRRK2, RP1L1, PIEZO1, FHOD3, BNC2, COL5A1, EML4, HIP1R, MUC4, IFT81, CATSPERE, MYO5C, CELSR2, IDUA, CARD10, AKAP6, ZNF823, SVIL, NDUFS2, ASTN2, MRC2, ARHGEF10, UNC80, TLL1, CEP120, LCT, CEBPZ, FCRL5, SPEM2, RPGRIP1, RPA1, COL15A1, SLC26A3, PLEKHG4, SKIDA1, PER1, PKLR, PRKDC, CEP78, STXBP5L, POLRMT, POFUT2, OTOF, USH2A, ABCC2, UGGT2, MAP3K5, KAT6B, CLUH, SIPA1L2, SH3TC2, MTUS1, PHIP, SLC9C1, EME1, NDNF, TAF1C, PCSK9, ANKHD1, SAMD9L, ASNSD1, ACAD10, FRY, CABP4, ZNF841, LRBA, WDR27, SHANK2, LAMB2, BSN, GALNT10, EDEM3, EPHB3, STIL, RP1, APEX1, C2, GTPBP3, UMODL1, INPP5B, PTPN6, NCKAP1, STON1-GTF2A1L, TCHH, TCF20, ZNF608, TCTN2, DOK7, CPZ, DRD5, ARHGEF16, UGGT1, GGCX, RFX7, RAP1GAP, KIAA1217, C2orf81, STAB2, TOPBP1, FASN, XAB2, MUC17, FGD5, PALLD, TJP3, FSCN1, RAB8A, CNTN5, SDK2, CHD1L, PTPRO, ZNF347, MTTP, RUSC1, GK2, AFF4, ZFAND4, TNR, FAM114A1, KMT2C, ALPL
